Gene lists read by software from the paper's tables and supplementary files (Rummagene). Names were converted to human gene symbols, whatever the organism studied; row order is not kept.

Genes (89): ABCA1 ABI3BP AGTPBP1 ANKRD29 ANOS1 ANXA2 ANXA3 APBB2 ARHGEF26 ATF7IP2 ATP10A ATP13A4 CADM1 CARMIL1 CAV1 CAV2 CCDC85A CD55 CLIC5 CNTN6 COL12A1 COL4A1 COL4A2 COL4A3 COL4A4 COL8A1 CTNND2 DCLK1 DMD DOCK4 DST DTNA EMP2 ENTREP1 EPB41L3 EPB41L4A GALNT13 GALNT18 GAS6 GLCCI1 GLS GPC5 GPM6A GPRC5A GRK5 IL18 IQCJ-SCHIP1 KHDRBS2 KLF6 KRT7 LAMA3 LIN7A LMO7 LRRC1 MAGI2 MAP2 MGLL MYO1B MYRF NBEAL2 NCKAP5 NEDD9 NRG1 NRG3 PALLD PAPSS2 PHLDB2 PLCE1 PTPN1 RAB11FIP1 RAB31 RASAL2 RASSF8 RBMS3 ROR1 RTKN2 SAMD4A SCD5 SCEL SH3RF2 SLC1A1 ST6GALNAC5 THSD4 TIMP3 TTLL7 UBL3 UNC13D VEGFA ZNF431
Column: media-22.csv--iNMF_8

Genes (1966): AAK1 ABCA1 ABCC10 ABCC5 ABCD4 ABHD12 ABHD17C ABHD18 ABHD3 ABHD6 ABI1 ABL1 ABL2 ABLIM3 ABR ABTB2 ABTB3 ACAD10 ACAP2 ACBD6 ACE ACIN1 ACOT9 ACSL1 ACSL3 ACSL4 ACVR1 ADAM28 ADAM8 ADAM9 ADAMTS14 ADAMTS2 ADAP2 ADAR ADARB1 ADCY7 ADGRE2 ADPGK AFF1 AFF4 AFMID AGFG1 AGK AGO2 AGO4 AGPAT3 AGPAT5 AGTPBP1 AHCYL2 AIM2 AK4 AKAP10 AKAP13 AKAP7 ALCAM ALG13 ALPK1 AMPD2 AMPD3 AMPH AMZ1 ANAPC10 ANAPC4 ANKFY1 ANKH ANKIB1 ANKRD10 ANKRD11 ANKRD12 ANKRD13A ANKRD13D ANKRD17 ANKRD22 ANKRD37 ANKRD44 ANKS1A ANKUB1 ANO6 ANTXR2 AOAH AOPEP AP1B1 AP1S2 AP2A2 AP2B1 AP3B1 APAF1 APBB3 APOBEC3A APOBEC3H APOL3 APP APPL2 ARAP2 ARB2A AREG ARFIP1 ARHGAP12 ARHGAP15 ARHGAP18 ARHGAP20 ARHGAP21 ARHGAP22 ARHGAP24 ARHGAP25 ARHGAP26 ARHGAP31 ARHGAP4 ARHGEF10L ARHGEF11 ARHGEF3 ARHGEF40 ARHGEF7 ARID1B ARID2 ARID3A ARID3B ARID4B ARID5A ARID5B ARIH1 ARK2N ARL15 ARL17A ARL4C ARL8B ARMC2 ARMH3 ARMH4 ARNT ARNT2 ARRB2 ARRDC3 ARSB ARSG ASAP1 ASCC3 ASH1L ASIC2 ASMTL ASPH ASXL2 ATAD2B ATE1 ATF3 ATF6 ATF7IP ATG10 ATG16L1 ATG4C ATG5 ATG7 ATM ATP10D ATP11A ATP11C ATP13A2 ATP13A3 ATP1B3 ATP2A2 ATP6V0A1 ATP6V1C1 ATP6V1H ATP8B1 ATP8B4 ATP9B ATRN ATRX ATXN1 ATXN2 ATXN7 ATXN7L1 AUH AVL9 AZI2 AZIN1 B4GALT1 B4GALT5 BABAM2 BACH1 BANK1 BANP BASP1 BAZ1A BAZ2B BBS9 BBX BCAS2 BCAS3 BCAT1 BCL2 BCL2L11 BCL2L2-PABPN1 BEAN1 BIRC2 BIRC3 BIRC6 BLM BLNK BLTP2 BLTP3A BLZF1 BMAL1 BMAL2 BMP2K BMPR2 BNC2 BNIP3L BOD1L1 BORCS5 BRAF BRCA2 BRWD1 BRWD3 BTBD7 BTBD9 BTG2 BTN2A2 C11orf65 C1GALT1 C1orf162 C1orf21 C2CD5 C4orf33 C4orf50 C5AR1 C5AR2 C5orf58 C8G C9orf72 CAB39 CABIN1 CALCOCO2 CAMK1D CAMK2G CAMKMT CAPN7 CAPS2 CAPZB CARD8 CARF CARMIL1 CASC3 CASP10 CASP4 CASP5 CASP9 CASS4 CBFA2T2 CBLN3 CC2D2B CCDC134 CCDC149 CCDC170 CCDC200 CCDC38 CCDC50 CCDC7 CCDC73 CCDC91 CCDC93 CCL8 CCNH CCNY CCSER2 CD163 CD163L1 CD209 CD2AP CD300A CD300E CD38 CD44 CD47 CD53 CD69 CD72 CD80 CD84 CD86 CD93 CDC27 CDC42SE2 CDC73 CDCP1 CDK11A CDK19 CDK6 CDKAL1 CDKN1A CDYL2 CEBPD CELF2 CEMIP CEMIP2 CENPC CENPP CEP135 CEP162 CEP170 CEP192 CEP68 CEP85L CEPT1 CERK CERS6 CFAP141 CFH CFLAR CGAS CHCHD3 CHD1 CHD6 CHKA CHM CHRFAM7A CHST11 CHST15 CHSY1 CIDEB CIITA CLASP1 CLASP2 CLASRP CLCN5 CLCN6 CLEC10A CLEC16A CLEC1A CLEC2D CLEC4E CLEC7A CLIP1 CLK1 CLOCK CMIP CMKLR1 CMPK2 CMTM4 CMTM7 CNEP1R1 CNGB1 CNOT1 CNOT2 CNOT4 CNTLN CNTN5 CNTRL COG5 COL23A1 COLGALT2 COMMD10 COP1 COPA CPA6 CPEB2 CPEB3 CPNE8 CPQ CPT1A CPVL CR1 CRADD CREB5 CREBBP CREBL2 CREBRF CREG2 CREM CRISPLD2 CRLF3 CRTC1 CRYBG3 CRYL1 CSF1R CSF2RA CSF2RB CSGALNACT2 CSNK1A1 CTBP2 CTDP1 CTIF CTNNA1 CTNNBL1 CTNND1 CTSB CTTNBP2NL CUL1 CUL5 CUX1 CXCL1 CYB5D2 CYB5R4 CYFIP1 CYRIA CYRIB CYSLTR2 CYTH1 CYTH4 CYTIP DAAM1 DAP3 DAPK1 DCAF6 DCTN4 DDB2 DDIT4 DDX3X DDX5 DDX60 DDX60L DEF6 DELE1 DENND11 DENND1A DENND1B DENND3 DENND4A DENND6A DEPTOR DERA DEXI DGKA DGKD DHRSX DHX15 DHX34 DHX58 DIAPH2 DICER1 DIO1 DIP2A DIP2B DISC1 DLEU7 DLG4 DMTF1 DMXL1 DMXL2 DNAAF9 DNAJB6 DNAJC1 DNAJC13 DNAJC5 DNAJC7 DNASE1 DNM2 DNMBP DNMT1 DOC2A DOCK1 DOCK10 DOCK2 DOCK4 DOCK5 DOCK8 DPY19L3 DPYD DRAM1 DRAM2 DRC2 DROSHA DSE DTNB DTNBP1 DTWD1 DTX2 DUSP10 DUSP16 DUSP22 DYM DYNC1H1 DYRK1A DYSF E2F3 EAF2 EBI3 ECM2 ECPAS EDARADD EDEM1 EDEM3 EEF2K EEIG2 EEPD1 EFCAB13 EFR3A EHMT1 EIF2AK2 EIF2AK3 EIF2AK4 EIF4G3 ELAVL4 ELF1 ELF2 ELK3 ELL ELL2 ELMO1 ELMO2 ELP3 ELP4 EMILIN2 EMSY ENGASE ENPP2 ENTPD1 EPB41L3 EPC1 EPG5 EPHB2 EPS15 EPS8 EPSTI1 ERBIN ERC1 ERCC6L2 EREG ERI1 ERICH1 ERN1 ERO1B ERP44 ERRFI1 ESR1 ESYT2 ETS2 ETV5 ETV6 ETV7 EVC2 EXOC1 EXOC2 EXOC3 EXOC4 EXOC6 EXOC7 EXT1 EYA3 EZR F13A1 FAM110B FAM120B FAM124A FAM135A FAM13A FAM13B FAM161B FAM168A FAM193A FAM20A FAM217A FAM219A FAM53C FAM91A1 FANCL FAR1 FAT2 FBH1 FBN2 FBXO11 FBXO33 FBXO34 FBXO39 FBXW11 FCGR2A FCGR2B FCHO2 FCHSD2 FER FES FGD2 FGD3 FGD4 FGD6 FGGY FGL2 FHAD1 FHIT FILIP1L FKBP5 FLI1 FLOT1 FLRT2 FLVCR2 FMN1 FMNL1 FMNL2 FMNL3 FNBP1 FNDC3A FNDC3B FNIP2 FOSL2 FOXK2 FOXN3 FOXO3 FOXP1 FPR1 FPR3 FRMD3 FRMD4B FRYL FSIP1 FTO FUS FUT8 FXR1 FYB1 GAB2 GAB3 GABARAPL1 GABBR1 GAK GALC GALK2 GALM GALNT11 GALNT2 GAREM1 GAS6 GAS7 GASK1B GBF1 GBP1 GBP5 GCC2 GCH1 GCNT1 GCNT2 GCNT7 GDAP1 GDPD1 GGA1 GGCX GHRL GIGYF2 GIMAP8 GIT2 GK GK3 GK5 GLS GLT1D1 GLUL GNA12 GNA13 GNA15 GNAI3 GNAQ GNB1 GNB4 GNE GNS GOLGA4 GOLGB1 GOLM2 GON4L GPAT4 GPATCH2L GPATCH8 GPBP1 GPBP1L1 GPD2 GPR132 GPR137B GPR155 GPR18 GPR183 GRAMD1A GRAMD1B GRAMD4 GRB10 GRB2 GRIK1 GRIN3B GRK5 GSAP GSDMC GSDMD GSK3B GSTCD GTF2F2 GTPBP1 GZF1 H2AC6 HAAO HAPLN3 HARS2 HAVCR1 HAVCR2 HBEGF HBP1 HCLS1 HDAC4 HDAC8 HDX HEATR3 HEATR6 HECA HECTD2 HECTD4 HEG1 HELB HELZ HELZ2 HERC1 HERC4 HERC6 HERPUD1 HERPUD2 HES4 HESX1 HGSNAT HIF1A HIP1 HIPK3 HIVEP2 HIVEP3 HLA-F HMBOX1 HNRNPLL HOOK2 HPS3 HPS5 HPSE HRH1 HRH2 HS2ST1 HS3ST1 HS3ST3B1 HS6ST1 HSPA6 HTR7 HTT HUWE1 ICA1 IDO1 IER3 IFI16 IFI44 IFI44L IFIH1 IFNGR1 IFNGR2 IFRD1 IGF2BP2 IGF2R IGHMBP2 IGLON5 IGSF21 IKBKB IKBKE IKZF1 IL10 IL10RA IL12RB1 IL13RA1 IL15 IL15RA IL16 IL18 IL1R2 IL1RAP IL1RN IL21R IL27 IL2RA IL31RA IL4R IL6R IL7 INKA2 INPP4A INPP5A INPP5D INSIG1 INSIG2 INSYN2B INTS6L INTS8 INTS9 INVS IPMK IPO11 IPPK IQGAP2 IQSEC1 IRAG2 IRAK1 IRAK2 IRAK3 IRAK4 IRF2 IRF7 IRS2 ISG20 ITCH ITFG1 ITGA9 ITGAM ITGAV ITPR1 ITPR2 ITSN1 ITSN2 IVNS1ABP JAG1 JAK1 JAK2 JAK3 JARID2 JAZF1 JDP2 JMJD1C JMY KANSL1 KANSL1L KAT2B KAT6A KATNAL2 KATNBL1 KATNIP KCNE1 KCNG2 KCNIP1 KCNJ2 KCNK13 KCNMA1 KCNMB1 KCNQ1 KCTD20 KDM1B KDM2A KDM3B KDM4B KDM4C KDM6A KDM7A KHDRBS2 KIAA1958 KIDINS220 KIF13A KIF13B KIF1B KIFC3 KLF6 KLF7 KLHDC7B KLHL2 KLHL5 KLHL6 KMO KMT2A KMT2C KMT2E KRABD4 KREMEN1 KSR1 KYNU L3MBTL4 LAIR1 LAIR2 LARP4 LARP4B LAT2 LATS1 LATS2 LCOR LCORL LCP2 LDLRAD3 LDLRAD4 LEPR LGALS8 LGMN LHFPL2 LILRA6 LILRB1 LILRB2 LILRB3 LILRB4 LILRB5 LIMD1 LIMK2 LIMS1 LITAF LMBR1L LMTK1 LOC102724023 LONP2 LOXL3 LPAR6 LPCAT1 LPGAT1 LPIN1 LPP LRCH1 LRCH3 LRMDA LRP4 LRP5 LRRC27 LRRC37B LRRC63 LRRK1 LRRK2 LRSAM1 LY86 LY96 LYN LYPLA1 MACF1 MAD1L1 MAEA MAF MAFB MAFG MALT1 MAML2 MAML3 MAMLD1 MAN2A1 MANBA MAP2K1 MAP2K5 MAP3K1 MAP3K14 MAP3K2 MAP3K20 MAP3K3 MAP3K7CL MAP3K8 MAP4K3 MAPK13 MAPKAP1 MAPRE2 MARCHF1 MARCHF6 MARK2 MARK3 MAT2A MATCAP1 MAX MB21D2 MBD1 MBD5 MBNL2 MBOAT7 MCL1 MCOLN1 MCTP1 MCUB MDC1 MDM2 ME1 MED13 MED13L MED15 MEF2A MEF2C MEF2D MEFV MERTK METRNL METTL21A METTL4 MFSD1 MGAT4A MGAT5 MICAL2 MICU1 MICU2 MIER1 MIGA2 MILR1 MIMS1 MIOS MKLN1 MKNK1 MKRN3 MLKL MLLT10 MLXIP MMP19 MMP24 MNT MOB1B MOB3A MOB3B MORC3 MOV10 MPHOSPH6 MPPE1 MPPED2 MPZL1 MRE11 MRPS31 MRTFA MS4A4A MS4A4E MS4A6A MS4A6E MSR1 MT1H MTCL2 MTFR1 MTHFR MTM1 MTMR3 MTMR6 MTOR MTSS1 MVB12B MX1 MX2 MXD1 MYCBP2 MYO15B MYO18A MYO18B MYO1E MYO1F MYO5A MYO7A MYO9B N4BP1 N4BP2L1 N4BP2L2 NAAA NAB1 NABP1 NACC2 NADK2 NAIP NAMPT NAPA NARS2 NASP NAV1 NBAS NBDY NBEA NBN NBPF14 NBPF19 NCF4 NCKAP5L NCOA1 NCOA2 NCOA3 NCOR2 NDE1 NDEL1 NDFIP1 NDUFAF6 NECTIN2 NEDD4L NEK3 NEK7 NETO2 NEU3 NEURL2 NF1 NFAM1 NFAT5 NFATC2 NFE2L2 NFIC NFIL3 NFKB1 NFKB2 NFKBID NGLY1 NHSL1 NIBAN2 NIPBL NISCH NKAIN2 NKD1 NLK NLRC4 NLRC5 NLRP3 NMRK1 NOD1 NOD2 NOL3 NOTCH2 NPAS3 NPHP4 NPIPB4 NPL NR2C2 NR3C1 NR4A2 NR4A3 NR6A1 NRDC NRF1 NRP1 NRP2 NSD1 NSF NSL1 NSMCE2 NSUN3 NT5C2 NTPCR NTSR1 NUAK2 NUP205 NUP98 OAS3 OAT OGDH OLFML2B OR2AJ1 OR52K1 OSBPL3 OSBPL9 OSTF1 OTOF OTULIN OVOL2 P2RX7 P2RY6 P2RY8 P4HA1 PACC1 PACS1 PACSIN2 PADI2 PAFAH1B1 PAK1 PALS1 PAN3 PANK2 PANX1 PAPOLG PAPSS2 PAQR3 PARG PARP11 PARP12 PARP14 PARP15 PARP4 PARP8 PARP9 PARVB PATL2 PAX8 PCGF3 PCM1 PCMTD1 PCNX1 PCSK5 PDCD1LG2 PDE4A PDE4B PDE7A PDE8A PDGFC PDPK1 PDS5B PDXDC1 PEAK1 PELI1 PER1 PES1 PFKFB3 PGAP1 PGS1 PHACTR1 PHACTR2 PHACTR4 PHC2 PHC3 PHF20 PHF20L1 PHF21A PHIP PHKB PHLDB3 PHLPP1 PHRF1 PHYKPL PI4KA PIAS1 PICALM PIGF PIK3AP1 PIK3C2G PIK3C3 PIK3CA PIK3IP1 PIK3R1 PIK3R5 PIK3R6 PIKFYVE PILRA PIP4K2A PIP4P2 PIP5K1A PIP5K1C PITPNA PIWIL4 PKD1L3 PLA2G4A PLA2G4C PLA2G7 PLAU PLAUR PLB1 PLCL1 PLCL2 PLD1 PLEKHA2 PLEKHG2 PLEKHM1 PLEKHM2 PLEKHN1 PLEKHO1 PLSCR1 PLXDC2 PLXNC1 PLXND1 PML PMP22 PNISR POLI POLK POLN POLR3E POT1 POU2F1 PPA2 PPARD PPFIBP2 PPM1B PPM1D PPM1F PPM1L PPP1CB PPP1R12A PPP1R12B PPP1R21 PPP1R3B PPP2R2A PPP2R5C PPP3CA PPP4R1 PPP6R2 PPP6R3 PPWD1 PRDM1 PRDM4 PREX1 PRIM2 PRKAG2 PRKAR1A PRKCA PRKCB PRKCE PRKX PRLR PRMT2 PRMT9 PRR16 PRR5L PRRC2C PSD3 PSMD1 PSMD5 PSTPIP1 PSTPIP2 PTEN PTGER2 PTGS1 PTK2B PTPN1 PTPN2 PTPN7 PTPRA PTPRC PTPRE PTPRJ PUM1 PUM2 PXK PXN PYGL QKI QTGAL QTMAN R3HDM2 RAB11FIP2 RAB12 RAB1A RAB20 RAB31 RAB35 RAB39A RAB3A RAB3GAP1 RAB3GAP2 RAB3IL1 RAB8B RABGAP1 RABGAP1L RAD51B RAD52 RAD9A RALA RALGAPA1 RALGAPB RALGPS2 RANBP2 RANBP3 RANBP9 RAP1A RAP1GDS1 RAPGEF1 RAPGEF2 RAPH1 RASA1 RASA2 RASA3 RASSF2 RASSF3 RASSF4 RB1 RBKS RBM12B RBM33 RBM39 RBM47 RBM6 RBMS1 RBPJ RBSN RCBTB2 RCHY1 RCN3 RCSD1 REDIC1 REL RELB RELCH RELL1 REPS2 RERE RESF1 REV3L RFTN1 RFX3 RGL1 RGMA RGS1 RGS2 RHBDF2 RHEBL1 RHOBTB3 RHOH RHOQ RHOT1 RHOU RHPN1 RIC1 RICTOR RIGI RILPL2 RIN2 RIPK2 RLF RMC1 RNASEH2B RNF111 RNF114 RNF122 RNF13 RNF130 RNF135 RNF138 RNF144B RNF145 RNF149 RNF169 RNF175 RNF19A RNF19B RNF213 RNF216 RNF217 RNF38 RNGTT ROCK1 RPA2 RPL36A-HNRNPH2 RPS6KC1 RPTOR RREB1 RRM2B RSAD2 RSF1 RSRC1 RTCB RUBCN RUBCNL RUFY3 RUFY4 RUNX1 RUNX2 RXRA RYBP RYR1 S100PBP S100Z SAFB SAMD4A SAMD4B SAMD9 SAMD9L SAMSN1 SAMTOR SAP130 SAP25 SAP30 SASH1 SAT1 SATL1 SBF2 SBNO2 SCAF11 SCAF8 SCAPER SCARF1 SCFD1 SCLT1 SCRG1 SCRN1 SCYL2 SDC2 SDC3 SDCCAG8 SDS SEC14L1 SEC22A SEC23IP SEC24D SEMA4A SEMA4B SEMA4D SENP5 SENP7 SEPTIN10 SEPTIN6 SERGEF SERINC5 SERPINB9 SESN1 SESTD1 SETD2 SETX SFMBT2 SFSWAP SGMS1 SGPL1 SGTB SH2B3 SH3BP5 SH3GL1 SH3KBP1 SH3PXD2B SH3RF1 SH3TC1 SHOC1 SHOC2 SHPRH SIAH2 SIGLEC1 SIGLEC10 SIGLEC12 SIK3 SIPA1L1 SIPA1L2 SIPA1L3 SIRAL2 SIRPB2 SKAP2 SLA SLAMF1 SLC10A7 SLC11A2 SLC12A7 SLC15A2 SLC16A10 SLC18B1 SLC1A3 SLC22A16 SLC22A4 SLC23A2 SLC25A12 SLC25A25 SLC25A28 SLC25A30 SLC25A37 SLC2A13 SLC2A14 SLC2A3 SLC2A5 SLC2A9 SLC35D2 SLC35E4 SLC35F1 SLC36A1 SLC36A4 SLC37A1 SLC38A9 SLC39A11 SLC39A8 SLC41A2 SLC43A2 SLC44A1 SLC45A4 SLC49A4 SLC4A7 SLC4A8 SLC66A2 SLC7A5 SLC8A1 SLC8B1 SLC9A9 SLC9B1 SLCO2B1 SLCO3A1 SLFN12L SLIT1 SLX4 SLX4IP SMAP1 SMAP2 SMARCA2 SMARCAL1 SMCHD1 SMIM3 SMIM35 SMS SMURF2 SNAPC1 SNCA SND1 SNX1 SNX13 SNX14 SNX24 SNX29 SNX30 SNX6 SNX8 SNX9 SOCS3 SORL1 SOS1 SP100 SP110 SP140 SP140L SP3 SPATA1 SPATA25 SPATA9 SPATC1 SPATS2 SPATS2L SPEN SPG11 SPIDR SPIN1 SPMIP2 SPPL2A SPPL3 SPRED1 SPTLC2 SPTLC3 SRBD1 SRD5A1 SREBF1 SRGAP1 SRGAP2 SRGAP2B SRGAP2C SRGAP3 SRGN SRSF12 SRSF7 SSBP2 SSBP3 SSH1 SSH2 SSTR2 ST3GAL1 ST3GAL5 ST6GAL1 ST6GALNAC3 ST8SIA4 STAB1 STAG1 STAMBPL1 STARD13 STARD3 STARD8 STAT1 STAT2 STAT3 STAT4 STAT6 STK17B STK24 STK3 STK32B STK38L STON2 STPG4 STRN3 STX12 STX2 STX7 STX8 STXBP3 SUCLG2 SUCO SUFU SUGP2 SUMF1 SUSD6 SUZ12 SWAP70 SWT1 SYAP1 SYK SYNE3 SYNJ1 SYT17 SYTL3 TAB2 TACC1 TAF1C TAF3 TAFA2 TAGAP TAMALIN TANGO2 TANK TAOK3 TASL TATDN3 TBC1D1 TBC1D14 TBC1D16 TBC1D17 TBC1D22A TBC1D2B TBC1D30 TBC1D5 TBC1D8 TBCD TBCK TBK1 TBL1XR1 TBX19 TBXAS1 TCAF2 TCAIM TCF12 TCF20 TCF4 TCF7L1 TCHP TCN2 TCP11L1 TEC TENT2 TENT4A TENT4B TENT5D TEP1 TES TET2 TET3 TFCP2 TFDP1 TFEB TFEC TG TGFBI TGFBR2 TGIF1 THADA THBS1 THEMIS2 THOC2 THOC3 THRB TLE3 TLE4 TLK2 TLN2 TLR1 TLR2 TLR5 TMC4 TMCC1 TMCC3 TMCO4 TMEM106A TMEM117 TMEM131 TMEM135 TMEM144 TMEM150B TMEM163 TMEM164 TMEM165 TMEM170B TMEM176B TMEM26 TMEM268 TMEM39A TMEM50B TMEM51 TMEM65 TMEM87B TMOD2 TMOD3 TNFAIP3 TNFAIP8 TNFRSF10B TNFRSF10D TNFRSF11A TNFRSF1B TNFRSF21 TNFSF13B TNFSF8 TNIK TNKS TNPO3 TNRC18 TNRC6B TNS1 TNS3 TOM1 TOP1 TOP3B TOR1B TP53BP2 TPCN1 TPCN2 TPD52L2 TPK1 TPRG1 TPST1 TRA2A TRA2B TRAF3 TRAK1 TRANK1 TRAPPC10 TRAPPC12 TRAPPC8 TRAPPC9 TREML4 TRIM22 TRIM33 TRIM37 TRIM44 TRIM5 TRIM56 TRIO TRIP12 TRIP4 TRMT10B TRPC4AP TRPM2 TRPM3 TRPM7 TRPS1 TSHZ1 TSHZ3 TSKS TTBK2 TTC17 TTC19 TTC7A TTC7B TTYH2 TTYH3 TUBGCP2 TUT7 TXLNB TYMP TYW1B UBA6 UBAC1 UBAC2 UBAP1 UBASH3B UBE2D3 UBE2E1 UBE2E2 UBE2O UBE3A UBE4B UBR1 UBR5 UBXN2B UMAD1 UNK USHBP1 USP15 USP18 USP24 USP32 USP34 USP36 USP37 USP4 USP42 USP47 USP6NL USP9X USP9Y UST UTRN UTY UVRAG VAMP7 VAV1 VAV2 VAV3 VCAN VDR VEGFA VENTX VMO1 VMP1 VPS13B VPS13C VPS13D VPS26A VPS26C VPS35L VPS37B VPS41 VPS45 VPS50 VPS8 VPS9D1 VRK2 VSIR VTI1A WAC WASF1 WASHC2C WASHC4 WBP1L WDFY2 WDFY3 WDFY4 WDR11 WDR17 WDR37 WDR44 WDR59 WDR7 WDR70 WIPF1 WIPI1 WNK1 WSB1 WTAP WWOX WWP1 WWP2 XAF1 XPA XPC XPNPEP1 XPO1 XPO6 XRCC4 XRN1 XRN2 XRRA1 XXYLT1 XYLT1 YBX3 YEATS2 YPEL2 YTHDC2 YTHDF3 ZBP1 ZBTB1 ZBTB14 ZBTB25 ZBTB46 ZC3H12D ZC3H18 ZC3H3 ZC3HAV1 ZCCHC7 ZDHHC14 ZDHHC20 ZDHHC21 ZEB2 ZFAND3 ZFC3H1 ZFHX3 ZFP36L1 ZFP64 ZFYVE16 ZFYVE28 ZHX2 ZKSCAN1 ZMYM2 ZMYM4 ZMYND8 ZNF106 ZNF148 ZNF160 ZNF236 ZNF264 ZNF267 ZNF277 ZNF292 ZNF331 ZNF333 ZNF33A ZNF33B ZNF407 ZNF438 ZNF445 ZNF496 ZNF516 ZNF532 ZNF561 ZNF562 ZNF577 ZNF609 ZNF618 ZNF638 ZNF644 ZNF654 ZNF710 ZNF75D ZNF789 ZNF81 ZNF846 ZNF852 ZNRF2 ZRSR2 ZSWIM6 ZSWIM8 ZUP1 ZZEF1
Column: media-18.xlsx-up_M1-feature

Genes (420): ABCA7 ABTB3 ACAP1 ACP3 ADAM19 ADD3 ADGRE1 ADGRE2 ADGRE5 ADGRG3 AGTPBP1 ALDH1A2 ALPL ANKRD13D ANKRD33B ANKRD44 AOAH AP2A1 APBB1IP APOBEC3A ARG1 ARHGAP24 ARHGAP26 ARHGAP45 ARHGEF1 ARID4B ASGR2 BAZ1A BCL6 BID BIN2 BRD9 BST1 C19orf38 CA4 CACNA1E CAMKK2 CBFA2T3 CCDC69 CCDC88B CCDC88C CCND3 CD101 CD177 CD1D CD244 CD247 CD300A CD300E CD300LB CD48 CD55 CDA CDC42EP3 CDH23 CDKN2D CEACAM1 CEACAM3 CEACAM4 CELF2 CFLAR CFP CHD3 CHST15 CLEC12A CLEC12B CLEC4D CLEC4F CMTM4 COL23A1 CORO1A CPD CPPED1 CREB5 CSF3R CSGALNACT1 CSK CSNK1G2 CST7 CYFIP2 CYP4F3 CYTIP DACH1 DENND3 DGKD DIAPH1 DNAJA4 DNAJB1 DOCK5 DYSF E2F2 ECE1 EHBP1L1 EHD1 EIF4E3 EMB EPHB1 ERICH1 ERMN EXT1 F5 FAM117A FAM117B FBN2 FBXL5 FCAR FCGR3B FCN1 FDFT1 FFAR2 FGD2 FGD3 FGF13 FGR FKBP4 FLI1 FLT3 FMNL1 FRY FYB1 FYN GABBR1 GALNT14 GALNT3 GAPT GBP2 GCH1 GLT1D1 GNG2 GNLY GPAT3 GPR160 GPR20 GRK6 H2AC6 H2BC11 H2BC18 H2BC21 H2BC9 H3C12 HAL HCK HDAC4 HDAC9 HELZ2 HES4 HK2 HK3 HMGB2 HRH2 HSH2D HSP90AA1 HSPA1A HSPA1B HSPD1 HSPE1-MOB4 HSPH1 ICAM3 IFI44L IKZF1 IL17RA IL18R1 IL18RAP IL1R2 INPP5A INPP5D IPCEF1 IRAG2 IRAK3 IRF1 IRF7 ISG20 ITGA4 ITGA7 ITGAL ITGAM JAK2 JAK3 JAML KAT6A KCNH3 KCNJ15 KCNJ2 KDM4B KIAA0513 KIF21B KLF13 KLF2 KLHL2 KSR1 L1TD1 LAT2 LBR LCN2 LILRA1 LILRA2 LILRA5 LILRA6 LILRB1 LILRB2 LILRB3 LIN7A LIPC LIPN LMNB1 LMO2 LMTK2 LOXHD1 LRRK2 LTF LYN LYST MAP2K6 MAP3K1 MAP3K3 MAP4K4 MAPK14 MAST3 MBOAT2 MBOAT7 MCTP2 MED13L MEF2C MEFV MEGF9 METTL9 MGAM MGAM2 MMP25 MMP8 MMP9 MNDA MPP7 MSMO1 MTARC1 MTSS1 MX2 MXD1 MXD3 MYLIP MYO1F MYO1G NACC2 NADK NAIP NAMPT NARF NBEAL2 NBPF19 NBPF26 NCF1 NDRG1 NEDD9 NEURL1 NFAM1 NFE2 NFKBIZ NFXL1 NIN NLRP1 NLRP12 NOD2 NOL4L NOS1AP NOTCH2 NRG1 NTNG2 NTSR1 NUMB OPRM1 OSBPL5 OTOF P2RX1 P2RY2 P2RY8 PADI4 PAG1 PDE4D PELI2 PFKFB2 PFKFB4 PGGHG PHF21A PID1 PIGX PIK3CD PLAC8 PLAGL2 PLBD1 PLCB1 PLCG2 PLIN5 PLXNC1 POU2F2 PPM1F PPP1R15A PPP1R42 PRAM1 PRKCA PRKCB PROK2 PRR16 PSTPIP1 PTEN PTGIR PTPRC PTPRE PTPRJ RAB3D RAB44 RALGAPA2 RAP1GAP2 RASAL3 RASGRP2 RASGRP4 RASSF2 REC8 RGL4 RGS14 RIN3 RIPOR2 RNF213 RNF24 RSAD2 RUFY4 RUNX3 RXRA RYBP S100A12 S100Z S1PR3 SCLT1 SELL SEMA4D SERPINA1 SETBP1 SH2B2 SH2D1B SH2D3C SH3BP2 SLAMF7 SLC15A4 SLC16A7 SLC24A4 SLC25A37 SLC26A8 SLC2A3 SLC2A6 SLC37A3 SLCO3A1 SMAD3 SMAP2 SMARCD3 SMCHD1 SORL1 SP110 SPEN SPOCK1 SPOPL SPTLC2 SREBF2 SRPK1 SRRM2 SSH2 ST6GALNAC3 STAT5B STK10 STK17B STK26 STK38 SULF2 SULT1B1 SYTL1 TBC1D8 TBL1X TBXAS1 TCF7L2 TDRD9 TENM1 TES TESC TMEM131L TMEM154 TMEM71 TMTC1 TMTC2 TNFRSF1B TNFRSF8 TNFSF10 TNIP1 TNK2 TOR1B TRAF3IP3 TRERF1 TRIM5 TRPM6 TSPAN2 TSPAN32 TUBA4A ULK1 USP15 USP3 UTRN VCAN VNN1 VNN2 VSIR VSTM1 WSB1 XAF1 XPO6 XYLT1 ZAP70 ZBP1 ZBTB16 ZC3HAV1 ZDHHC19 ZDHHC20 ZFAND2A ZNF292
Column: media-18.xlsx-up_M3-feature

Genes (175): ABCA1 ABCC5 ABHD12 ABLIM3 ADAP2 AHNAK ANKH AP1B1 AP2A2 APOE ARHGAP22 ARL4C ATF4 BCS1L BNC2 BRCA2 C1QA C1QB C6orf62 CCDC40 CCL13 CCL18 CCL2 CD163 CD163L1 CD84 CDC25B CDIP1 CEBPD CES2 CMKLR1 CPLANE1 CPM CR1 CSMD1 CTSB CTSD CTSL CTSZ DHFR DLL1 DNM1 DPP7 DUSP3 EML3 EPHB2 ETV5 EYA2 F13A1 FAM20A FCGBP FCGRT FGD6 FMN1 FOLR2 FPR3 FRMD4A FRMD4B FTL GRN HBA2 HBB HECTD2 HEXD HLA-DRA HS3ST2 IDH1 IGSF21 IL18 IL2RA INO80D ITGAD ITSN1 KCNK6 KCNMA1 KIFC2 LGMN LHFPL2 LILRB5 LINGO1 LPAR6 LRRC2 LYL1 LYPLA2 LYVE1 MAF MAFB MAP3K14 MAP3K6 MARCKS MBD3 MBD4 MERTK MIB1 MPEG1 MPST MRC1 MRO MS4A6A MT-ATP6 MT-ATP8 MT-CO1 MT-CO2 MT-CO3 MT-CYB MT-ND1 MT-ND2 MT-ND3 MT-ND4 MT-ND4L MT-ND5 MT-ND6 MTSS1 MYO7A NCKAP5 NEURL2 NPL NR1H3 NRP1 NRP2 NT5DC2 OLFML2B PARP14 PBRM1 PDK4 PLTP PLXND1 PRSS36 PSAP RAP2B RASGEF1B RASL10A RASSF4 RBPJ RCN3 RESF1 RHPN1 RNASE1 RNF135 SAT1 SCARB1 SCN9A SDC3 SIAH2 SIGLEC1 SIGLEC10 SLC18B1 SLC1A3 SLC26A3 SLC27A6 SLC30A10 SLC40A1 SLC9A9 SLCO2B1 SNX6 SNX8 SORBS3 SPATA20 SPOUT1 SPRED1 STAB1 STARD13 STEAP1B STON2 TBC1D16 TDRKH TFAP2C TGFBI TMIGD3 TMT1A TNS3 TPCN1 TPRG1 TSPAN33 TTYH3
Column: media-18.xlsx-up_M5-feature

Genes (1494): A1BG AARSD1 ABCA1 ABCG1 ABHD12 ABHD14B ABR ABRACL ACBD7 ACE ACOT2 ACP2 ACP5 ACSL1 ACTB ACTG1 ACTR2 ADA2 ADAMDEC1 ADAMTSL4 ADAP2 ADAT3 ADI1 ADIPOQ ADISSP ADM ADORA3 ADPGK ADRM1 ADSL ADTRP AGGF1 AGRP AIF1 AIFM3 AKIP1 AKR1A1 AKR1B1 AKT1S1 ALDH3B1 ALDH4A1 ALDOA ALDOC ALKBH7 ALOX5 ALOX5AP ALOXE3 ANAPC11 ANAPC15 ANG ANGEL1 ANKHD1 ANKRD22 ANKRD39 ANPEP ANTKMT ANXA2 ANXA5 AP1B1 AP1S1 AP1S2 AP2M1 AP2S1 APH1B APLP2 APOBEC3C APOC1 APOC2 APOE APRT AQP9 ARF3 ARF5 ARHGAP10 ARHGAP11B ARHGAP18 ARHGDIB ARHGEF10L ARL11 ARL2 ARL6IP1 ARL8A ARLN ARMCX6 ARPC1A ARPC1B ARPC3 ARPC4 ARPC5 ARPIN ARPIN-AP3S2 ARRB2 ARRDC4 ARTN ASAH1 ASGR1 ASPDH ATF5 ATF7 ATOX1 ATP1B3 ATP2A2 ATP5F1A ATP5F1B ATP5F1D ATP5F1E ATP5IF1 ATP5MC1 ATP5MC2 ATP5MC3 ATP5ME ATP5MF ATP5MG ATP5MGL ATP5MJ ATP5MK ATP5PB ATP5PD ATP5PF ATP5PO ATP6AP1 ATP6AP2 ATP6V0A1 ATP6V0B ATP6V0C ATP6V0D1 ATP6V0D2 ATP6V0E1 ATP6V1B2 ATP6V1F ATP6V1G1 ATP7A ATXN1L AURKAIP1 AVPI1 AWAT2 B3GNT5 BABAM1 BACC1 BACH1 BANF1 BAX BBLN BBS5 BCAP31 BCKDHA BCL2A1 BHLHE41 BICRA BIRC7 BIVM BKGD BLOC1S1 BLOC1S3 BLOC1S5 BLOC1S6 BLVRA BLVRB BOLA2-SMG1P6 BOLA2B BOLA3 BORCS7 BORCS8 BRI3 BRK1 BSCL2 BSG BTF3 BTK BUD31 C11orf98 C14orf119 C18orf32 C19orf53 C1QA C1QB C1QBP C1QC C1orf122 C1orf162 C22orf23 C22orf39 C3AR1 C5AR1 C6orf163 C6orf62 C7orf33 CACNA2D4 CALHM6 CALM2 CALM3 CALR CAMP CAP1 CAPG CAPNS1 CARD16 CATSPER3 CBS CCDC107 CCDC124 CCDC144A CCDC188 CCDC42 CCDC88A CCL13 CCL18 CCL2 CCL20 CCL23 CCL24 CCL25 CCL4L2 CCL7 CCL8 CCR1 CCRL2 CD14 CD163 CD300E CD300LF CD37 CD44 CD52 CD63 CD68 CD74 CD81 CD84 CDC37 CDCP1 CDK2AP2 CDPF1 CEBPA CEBPB CENPX CEP170 CEP295NL CES3 CFAP141 CFAP184 CFD CFL1 CHCHD1 CHCHD10 CHCHD2 CHCHD5 CHERP CHGB CHML CHMP1B CHMP2A CHMP3 CHMP4A CHN2 CHRM1 CHURC1 CIAO2B CIB3 CIITA CISD2 CISD3 CKLF CLCC1 CLCN7 CLDN23 CLDND2 CLEC18B CLEC4A CLEC7A CLIC1 CLIP4 CLMN CLN3 CLN5 CLTA CLVS2 CMC4 CMKLR1 CMTM3 CNIH2 CNPPD1 CNPY2 CNPY3 COA3 COA4 COA8 COLGALT1 COMMD3 COMMD6 COMMD7 COMMD9 COMT COPE COPS9 CORO1B CORO7 COX14 COX16 COX4I1 COX5A COX5B COX6A1 COX6B1 COX6B2 COX6C COX7A1 COX7A2 COX7B COX7C COX8A COXFA4 COXFA4L3 CR1 CREBL2 CREG1 CRIP1 CRYL1 CRYZL1 CSF1R CSNK2B CSRP3 CST3 CSTA CSTB CTDNEP1 CTSA CTSB CTSC CTSD CTSL CTSS CTSZ CUTA CXCL1 CXCL10 CXCL16 CXCL2 CXCL3 CXCL5 CXCR1 CYB561D2 CYB5R5 CYBA CYBB CYP17A1 CYP27A1 DAB2 DAPK1 DBI DBNDD2 DCPH1 DCSTAMP DCTN3 DCUN1D3 DDX19B DDX39B DEFB123 DGCR6 DHRS12 DHRS9 DIRAS3 DLGAP3 DMXL2 DNAJB4 DNAJC14 DNAJC25 DNAJC25-GNG10 DNAL4 DNASE2 DNASE2B DNPH1 DOCK4 DOK3 DPH3 DPM3 DPP7 DRAP1 DSC1 DTD2 DUSP23 DYNLL1 DYNLT2B EBLN2 ECH1 EDF1 EEF1A1 EEF1AKMT4 EEF1G EEF2 EEPD1 EFHD2 EFNA2 EFNA4 EGLN2 EID3 EIF1 EIF1B EIF3K EIF4EBP1 EIF5A EIF6 ELAC1 ELAVL3 ELOB EMC4 EMC6 EMILIN2 EML4 EMP3 ENY2 EPSTI1 ERF ERLN ERVFRD-1 ERVW-1 EVI2A EVI2B EXOSC3 FABP4 FABP5 FAM89A FASTKD5 FAU FBP1 FBXL16 FCER1A FCER1G FCGR1A FCGR2A FCGR3A FCGR3B FCGRT FCHO2 FDX2 FDXACB1 FEN1 FERMT3 FES FGD2 FGF23 FGF6 FGL2 FKBP11 FKBP15 FKBP1A FKBP2 FLCN FLT3LG FLVCR2 FMC1 FMN1 FMNL2 FNIP1 FNIP2 FOLR2 FOS FOXB1 FPGT FPGT-TNNI3K FPR1 FPR2 FPR3 FRAT2 FRMD4A FTCDNL1 FTH1 FTL FUOM FUT4 FXN FXYD5 FXYD6 FYB1 G6PC3 G6PD GAA GAB4 GABARAP GABARAPL2 GADD45B GADD45GIP1 GAL3ST4 GALE GAP43 GAPDH GARIN1B GAS2L3 GASK1B GBGT1 GBP5 GCHFR GCOM1 GCSH GDPGP1 GET4 GGA1 GHITM GIMAP1 GJB1 GK GK3 GLIPR2 GLMP GLUL GM2A GNA13 GNB2 GNB4 GNG10 GNG5 GNGT2 GNPDA1 GNS GOSR2 GPBAR1 GPNMB GPR137B GPR150 GPR34 GPR42 GPR65 GPR84 GPSM3 GPX4 GRAMD4 GRB2 GRIN2D GRINA GRN GSAP GSDME GSTO1 GSTP1 GSTZ1 GTF2H4 GTF2H5 GTF3C6 GUCY2F H1-1 H2AC16 H2AC21 H2AJ H3-3A H4C6 HAMP HAUS3 HAVCR2 HBEGF HCAR3 HCFC1R1 HCK HCST HDHD5 HES2 HEXA HEXB HGH1 HIGD1A HIGD2A HK3 HLA-DMA HLA-DMB HLA-DOA HLA-DPA1 HLA-DPB1 HLA-DQA1 HLA-DQB1 HLA-DRA HLA-DRB1 HLA-DRB5 HLA-G HMGA1 HMOX1 HNMT HNRNPUL2 HOMER3 HOXB4 HOXB7 HPS6 HPSE HS3ST1 HS3ST2 HSBP1 HSD11B1L HSD17B10 HSD17B14 HSD3B7 HSPA14 HSPE1 HTRA4 IDH1 IDH3B IDH3G IER3IP1 IFI27 IFI27L2 IFI30 IFI6 IFITM2 IFITM3 IFNAR2 IFT80 IGFLR1 IGSF6 IL10RA IL13RA1 IL18 IL1RN IL23A IL27 IL2RG INA INAFM2 INHBA IRAK1 IRF2BP2 IRF5 IRF9 ISCU ISG15 ISY1 ITGAM ITGAX ITGB2 ITPRIPL2 ITSN1 IVNS1ABP JOSD2 JPT1 JUNB KCNE1 KCNE3 KCNMA1 KCTD12 KCTD7 KDELR2 KDM4A KIAA0930 KLHDC9 KLHL6 KMO KRT79 KRTAP5-11 KRTCAP2 KTI12 KYNU LACC1 LACTB LAGE3 LAIR1 LAMP1 LAMP2 LAMTOR2 LAMTOR3 LAMTOR4 LAMTOR5 LAP3 LAPTM5 LBX2 LCP1 LCP2 LDHAL6B LEPROT LGALS1 LGALS3 LGALS3BP LGALS9 LGMN LHFPL2 LILRA6 LILRB1 LILRB3 LILRB4 LIMD2 LIN37 LIPA LIPT1 LRG1 LRMDA LRP1 LRPAP1 LRRC25 LRRC8C LSM3 LSM5 LSM6 LST1 LTBR LY75 LY96 LYRM9 LYSET LYZ M6PR MACROH2A1 MAFB MAFG MANSC4 MAP3K8 MARCKS MARCO MARS2 MCEMP1 MCL1 MCOLN1 MCRIP2 MDH2 MDP1 ME2 MEA1 MED26 MERTK METRNL MFSD1 MFSD12 MGAT1 MGLL MGST3 MICOS10 MICOS13 MIEN1 MIF MIF4GD MILR1 MITF MKNK1 MMP12 MMP19 MNDA MOB3C MORN2 MPEG1 MPHOSPH6 MPP1 MPV17L MRC1 MRO MRPL11 MRPL12 MRPL27 MRPL30 MRPL34 MRPL35 MRPL41 MRPL47 MRPL51 MRPL52 MRPL53 MRPL54 MRPL57 MRPS12 MRPS17 MRPS21 MRPS24 MRPS28 MRPS7 MS4A4A MS4A6A MS4A7 MSH5 MSR1 MT1F MT1G MTG1 MTLN MYD88 MYDGF MYL12A MYL12B MYL6 MYO7A NAA10 NAA80 NACA NAGA NAGK NAXE NCEH1 NCF2 NCKAP1L NDST2 NDUFA1 NDUFA11 NDUFA13 NDUFA2 NDUFA3 NDUFA6 NDUFA7 NDUFA9 NDUFAF3 NDUFB1 NDUFB10 NDUFB11 NDUFB2 NDUFB3 NDUFB5 NDUFB7 NDUFB8 NDUFB9 NDUFC1 NDUFC2 NDUFS3 NDUFS5 NDUFS6 NDUFS7 NDUFS8 NEDD8 NEFH NENF NEU1 NEURL2 NGRN NHLRC1 NHP2 NICOL1 NINJ1 NLN NLRP4 NME1 NME2 NOP10 NOX1 NPB NPC2 NPHP3 NPL NR1H3 NR1I2 NRAS NRP2 NRROS NSA2 NSMCE3 NUCB1 NUDT1 NUP62 NUPR1 NUS1 NUTM1 NXT2 OASL OAZ1 OLFML2B OLR1 OMA1 OPRK1 OR2AJ1 OR2L2 OR2L5 OR52N4 OR6N1 OR8G5 ORMDL2 OSBPL11 OSBPL1A OSCAR OSGIN2 OSM OST4 OVCA2 P2RX4 P2RX7 P2RY1 PA2G4 PAGR1 PALM2AKAP2 PAQR8 PARK7 PARL PCBD1 PCK2 PCOLCE2 PDE4B PDE4DIP PDF PDIA4 PDXK PEBP1 PEDS1 PELO PET100 PET117 PEX19 PFDN5 PFDN6 PFN1 PGA5 PGD PGLS PHAF1 PHB1 PHPT1 PI4K2A PIGBOS1 PIGM PIGS PIK3AP1 PIK3R2 PIK3R5 PILRA PLA2G7 PLAAT4 PLAU PLAUR PLBD2 PLD3 PLEK PLEKHB2 PLEKHO1 PLEKHO2 PLIN1 PLK3 PLPP3 PLSCR1 PLTP PLXDC2 PMF1 PNKD POLD4 POLR2G POLR2I POLR2K POLR2L POM121L2 POMP POP4 POU5F2 PPAN PPARG PPDPF PPIA PPIB PPP1R18 PPP1R2B PPP1R37 PPP1R3G PPP2CA PPP3R1 PPP4C PPT1 PRDM14 PRDX1 PRDX2 PRDX3 PRDX5 PRELID1 PRR13 PRR27 PRSS53 PSAP PSENEN PSMA2 PSMA6 PSMA7 PSMB10 PSMB3 PSMB6 PSMB8 PSMC3 PSMC4 PSMD8 PSMD9 PSME1 PSME2 PTAFR PTGR2 PTPMT1 PTPN6 PYCARD PYCR2 PYURF RAB20 RAB42 RAB43 RAB4B RAB5C RAB5IF RAB6C RAB8A RABGGTA RABIF RAD51D RAMAC RAP2B RASA4 RASSF4 RBAK RBFA RBM12 RBM14 RBM27 RBM3 RBM34 RBM42 RBM47 RBM7 RBP4 RCN3 RENBP RETN REX1BD RFK RFPL1 RGL1 RGPD5 RHNO1 RHOG RHOU RIOX1 RIPK3 RMDN3 RNASE1 RNASE6 RNASEK RNASET2 RND2 RNF103 RNF13 RNF130 RNF135 RNF181 RNF19B RNF5 RNF7 RNH1 RNPEP ROMO1 RPA4 RPL10 RPL10A RPL11 RPL12 RPL13 RPL13A RPL14 RPL15 RPL17 RPL18 RPL18A RPL19 RPL21 RPL22 RPL22L1 RPL23 RPL23A RPL24 RPL26 RPL26L1 RPL27 RPL27A RPL28 RPL29 RPL3 RPL30 RPL32 RPL34 RPL35 RPL35A RPL36 RPL36A RPL36AL RPL37 RPL37A RPL38 RPL39 RPL4 RPL41 RPL6 RPL7 RPL7A RPL8 RPL9 RPLP0 RPLP1 RPLP2 RPP21 RPS10 RPS11 RPS12 RPS13 RPS14 RPS15 RPS15A RPS16 RPS17 RPS18 RPS19 RPS19BP1 RPS2 RPS21 RPS23 RPS24 RPS25 RPS26 RPS27 RPS27A RPS27L RPS28 RPS29 RPS3 RPS3A RPS4X RPS4Y1 RPS5 RPS6 RPS7 RPS8 RPS9 RRAGD RRM2 RS1 RSKR RTN4R RUFY4 RWDD3 S100A1 S100A10 S100A11 S100A4 S100A6 S100A8 S100A9 S100P S1PR2 SAMHD1 SAP18 SAT1 SCAMP2 SCAND1 SCCPDH SCLY SCO2 SCPEP1 SDC2 SDC3 SDCBP SDF2L1 SDHAF2 SDHD SDSL SEC61B SEC61G SECTM1 SELENOH SELENOK SEMA3C SEPHS2 SERF1B SERF2 SERPINA1 SERPINB2 SF3B5 SF3B6 SH3BGRL3 SH3BP1 SH3PXD2B SH3TC1 SHB SHD SHLD3 SIGLEC1 SIGLEC14 SIGLEC5 SIGLEC7 SIGLEC9 SIRPA SIRPB1 SKOR1 SLAMF8 SLC11A1 SLC11A2 SLC12A5 SLC13A1 SLC15A3 SLC16A10 SLC16A6 SLC1A3 SLC22A15 SLC25A19 SLC25A24 SLC25A39 SLC25A5 SLC25A51 SLC25A6 SLC26A11 SLC28A2 SLC2A11 SLC2A9 SLC31A1 SLC31A2 SLC33A1 SLC35A3 SLC35E1 SLC35F6 SLC35G6 SLC36A1 SLC38A6 SLC38A7 SLC39A3 SLC3A2 SLC43A2 SLC43A3 SLC47A1 SLC4A11 SLC5A3 SLC61A1 SLC68A1 SLC6A12 SLC7A7 SLC7A8 SLC8A1 SLCO2B1 SLIRP SLX1A SMARCE1 SMCO4 SMDT1 SMG8 SMIM26 SMIM3 SMIM30 SMIM36 SMIM7 SNAPC2 SNF8 SNRNP25 SNRPB SNRPB2 SNRPC SNRPD2 SNRPD3 SNRPE SNRPG SNTB1 SNX10 SNX24 SNX8 SOAT1 SOCS3 SOCS6 SOD2 SPAG5 SPATA13 SPATA20 SPATA31G1 SPCS1 SPG21 SPI1 SPIN2A SPINK4 SPINK6 SPMIP10 SPN SPP1 SPTSSA SQOR SRGN SRI SRP14 SSB SSNA1 SSR4 ST20-MTHFS STAB1 STAC STAT1 STIMATE STX16 STX4 STXBP2 SUCNR1 SULT1A3 SULT1A4 SUMO2 SUMO3 SUMO4 SUPT4H1 SURF1 SVBP SYK SYNGR2 SYNGR4 SYNJ2BP SYS1 SYT3 SYT5 TAF9 TAGLN2 TALDO1 TAP2 TARDBP TAS2R14 TATDN2 TBC1D2 TCIRG1 TCN2 TDP2 TDRD1 TEC TEKT4 TEX261 TFAP2D TFEC TFPT TFRC TGFBI TGM4 THAP5 THBD THEMIS2 THRSP TIA1 TICAM2 TIGD3 TIMM10 TIMM10B TIMM13 TIMM17B TIMM8B TIMP2 TIPE2 TKT TLN1 TLR2 TLR4 TLR5 TLR6 TLR8 TM4SF19 TM9SF1 TMA7 TMBIM1 TMBIM4 TMED7 TMED9 TMEM106A TMEM115 TMEM127 TMEM138 TMEM141 TMEM147 TMEM14B TMEM150B TMEM160 TMEM170A TMEM176A TMEM176B TMEM196 TMEM205 TMEM208 TMEM219 TMEM235 TMEM256 TMEM258 TMEM35B TMEM42 TMEM70 TMEM80 TMEM86A TMEM91 TMPPE TMSB10 TMSB4X TMX2 TNFAIP2 TNFSF12 TNFSF13 TNFSF13B TNS3 TOMM22 TOMM40 TOMM5 TOMM7 TP53I13 TP53INP2 TPBGL TPI1 TPM3 TPP1 TPRG1 TPT1 TRAPPC1 TRAPPC2L TREM1 TREM2 TRMT112 TRPM2 TRPV4 TSGA10IP TSGA13 TSNAX TSPAN4 TSPO TSTD1 TTYH3 TUBA1B TUBB TUT1 TWF1 TWF2 TXN TXNDC17 TYMP TYROBP U2AF1L4 UBA52 UBASH3B UBD UBE2F UBE2V1 UBE2W UBL5 UCP2 UNC119 UPP1 UQCR10 UQCR11 UQCRB UQCRC1 UQCRFS1 UQCRH UQCRQ USE1 USP51 UXT VAMP2 VAMP5 VAMP8 VASP VAT1 VEGFB VIM VKORC1 VMAC VMP1 VPS25 VPS29 VPS33A VPS33B VPS37D VSIG4 VSIG8 WBP1 WDR83OS WDR87 WIPI1 XKR5 YBX1 YWHAH ZBED1 ZBED6 ZC3H10 ZDHHC12 ZEB2 ZFP36 ZFP41 ZFP91 ZG16B ZHX1 ZMAT2 ZMAT5 ZMYM6 ZMYND15 ZNF174 ZNF223 ZNF331 ZNF385A ZNF410 ZNF417 ZNF419 ZNF438 ZNF443 ZNF468 ZNF506 ZNF511 ZNF544 ZNF551 ZNF561 ZNF564 ZNF576 ZNF581 ZNF585A ZNF587B ZNF605 ZNF653 ZNF655 ZNF670 ZNF735 ZNF8 ZNF816-ZNF321P ZNF888 ZSCAN26 ZYX
Column: media-18.xlsx-down_M6-feature

Paper: PMC7924267 (part 6 of 11)
